Source: Rummagene, which extracts columns of genes from supplementary tables. Genes are given as human symbols even where the study used another organism, and not in the table's order.

Genes (6): TGFBI WFS1 HTT CCR5 TTR BCL11A
Column: bmb-57-1-2.nxml-Table_1-Gene

Paper: PMC10828430
